Paper: PMC9295897
Source: Rummagene, which extracts columns of genes from supplementary tables. Genes are given as human symbols even where the study used another organism, and not in the table's order.

Column: Data_Sheet_1.docx-1-Gene_Symbol
Caption: preclinical trials. A more detailed explanation of the two studies is provided in the **Supplementary Method**  Click here for additional data file
Genes (22): ADGRE3, ANKRD22, CD177, CEACAM1, GPR84, HAL, LCN2, MAU2, MME, MMP8, OLFM4, PGK1, POLR2A, RBP7, RETN, RPL19, SULF2, TBP, TCN1, TGFBI, YWHAZ, ZDHHC19
